Gene lists read by software from the paper's tables and supplementary files (Rummagene). Names were converted to human gene symbols, whatever the organism studied; row order is not kept.

Genes (35): ABCB1, ABCG2, ALOX5, ALOX5AP, APOB, APOC1, APOE, CASP1, CCL2, CELSR2, CETP, CYP2C19, CYP2C8, CYP2C9, CYP3A4, CYP3A5, CYP4F2, ICAM1, IFNG, IL1B, IL6, LPA, LPL, MMP9, NR1I2, PLA2G7, SCARB1, SLC25A27, SLCO1B1, TLR2, TLR4, TNF, UGT1A3, VKORC1, ZPR1
Column: pone.0182115.s016.xlsx-S4_Table-Gene_Locus; pone.0182115.s015.xlsx-S3_Table-Gene_Locus
Caption: Candidate gene variant results for efficacy endpoint.r2: imputation quality; EFF: effect size for log hazard ratio for minor allele; trt: darapladib arm; plc: placebo arm; SE = standard error; Direction: effect direction in STABILITY and SOLID-TIMI 52 trials respectively.(XLSX)  Click here for additional data file

Genes (23): ANKRD66, APOC1, APOE, BCAM, BCL3, CBLC, CELSR2, CLPTM1, CYP39A1, ELAPOR1, FRMD5, LPA, MFAP1, NECTIN2, OR13C2, PLA2G7, PSRC1, RCAN2, SCARB1, SLC25A27, TDRD6, TOMM40, TP53BP1
Column: pone.0182115.s013.xlsx-S1_Table-Gene
Caption: each chromosomal cluster are summarized in Table 3; with data for other variants in **S1 Table**  List of significant results for baseline and change from baseline Lp-PLA2 activity.r2: imputation quality.(XLSX)  Click here for additional data file

Paper: PMC5533343
